Paper: PMC11484186
Gene lists read by software from the paper's tables and supplementary files (Rummagene). Names were converted to human gene symbols, whatever the organism studied; row order is not kept.

Column: br-21-06-01869.nxml-Table_V-Gene
Genes (167): DMRTA1, KAT8, TFAP2A, RGS12, PHC2, IFRD1, PHF1, PHF10, DMRT3, RBBP4, SETDB2-PHF11, KDM1A, RGS7BP, SLC6A20, SIRT7, DMRT2, SLC6A11, DMRTC1B, AEBP2, CDH10, PHF24, YARS1, TGFBR3, ATXN3, JMJD1C, SMAD3, ATXN2L, VEGFA, IL18BP, IFNK, PCDH18, SOX3, SOX30, NSD2, SLC12A7, SLC66A1, RGS16, SYNC, IFNA5, ATXN2, ATXN1, KDM4E, PCDH7, DTNBP1, SOX8, RGS6, SLC6A5, KAT5, RBBP8, SLC6A2, CDH18, IFRD2, KDM2A, QSOX1, JMJD7, SOX9, KDM2B, SOX6, KATNBL1, CDH12, RBBP6, SLC6A12, KDM7A, IFNB1, KDM1B, QSOX2, RGS9BP, RBBP5, IL18R1, REPS2, RGS9, SIRT2, KATNB1, RGSL1, ZEB1, SLC6A18, RGS3, KDM5A, IL18RAP, DMRT1, ARID5B, IFNA16, RGS17, JARID2, KDM4A, CDHR4, SIRT3, HOXA4, TGFBR1, ATXN3L, PHF20L1, SLC6A13, DMRTC2, IFNA6, JMJD8, IFNA7, HOXA1, BDNF, PHF2, SMAD5, RGS4, SETD2, HOXA9, TGFB1, IFNA17, TGFB3, IFNGR1, RGS22, PHF19, ATXN7L1, PRMT6, DBNDD2, CDH6, ARID2, SLC6A17, SOX14, KDM3A, RBL2, SMAD9, SIRT6, CDH9, SLC66A3, IFNA21, KDM4B, KDM4C, KATNAL1, VEGFC, KDM5C, RBBP9, CHD5, RGS7, SLC6A19, PHF14, RBBP7, ASH1L, IFNGR2, KDM6B, HOXA7, IFNA4, SOX21, SLC6A3, IFNLR1, SLC6A16, RBBP8NL, KDM5B, ARID4B, SOX5, JMJD4, SMYD2, AEBP1, KDM3B, DAOA, NRG1, KDM6A, SLC6A8, PHF11, RGS11, KDM4D, CD82, EZH2, CCND1, IFNA10, KDM8, SOX13, IFNAR2, ATXN7, IL6ST
